Gene lists read by software from the paper's tables and supplementary files (Rummagene). Names were converted to human gene symbols, whatever the organism studied; row order is not kept.

Genes (43): ACE2, ACY1, ADAMTSL2, AGXT, ALDH3A1, BST2, CA5A, CBS, CCL20, CCL22, CDH2, CHCHD10, CPM, CSTB, ECHDC3, FABP1, FABP4, FTCD, GAST, GRPEL1, HAO1, HJV, IFI30, IGFBP7, IMMT, KRT18, LGALS1, LGALS3, LGALS4, LGALS9, MVK, NT5C1A, OCLN, PALM2AKAP2, PDZK1, PLAT, PON3, RBP5, RNASE4, SCLY, TNFRSF10B, TNFRSF6B, UPB1
Column: 12888_2026_8270_MOESM2_ESM.xlsx-Supplementary_Table_S2-Supplementary_Table_S2_The_Association_between_Insomnia_and_protein_expression_LASSO_regression

Genes (20): ADAMTSL2, ALDH3A1, BST2, CBS, CCL20, CCL22, CPM, CSTB, FABP4, GAST, HAO1, HJV, LGALS3, LGALS4, NT5C1A, PALM2AKAP2, PON3, RNASE4, TNFRSF10B, TNFRSF6B
Column: 12888_2026_8270_MOESM2_ESM.xlsx-Supplementary_Table_S3-Supplementary_Table_S3_The_association_between_insomnia-related_proteins_and_all-cause_mortality; 12888_2026_8270_MOESM2_ESM.xlsx-Supplementary_Table_S7-Supplementary_Table_S7_Analysis_of_the_mediating_effect_of_Insomnia-related_Proteins_in_the_risk_of_insomnia_and_death; 12888_2026_8270_MOESM2_ESM.xlsx-Supplementary_Table_S9-Supplementary_Table_S9_Contribution_of_individual_mediator_proteins

Paper: PMC13505102
